Paper: PMC8515666
Gene lists read by software from the paper's tables and supplementary files (Rummagene). Names were converted to human gene symbols, whatever the organism studied; row order is not kept.

Column: 12864_2021_Article_8053.nxml--Genes
Caption: each other and, consequently, shared the same windows. Furthermore, windows found in ROH overlapped **3**  Candidate genes identified by runs of homozygosity (ROH) test under evidence of positive signature of selection in the Brazilian Mangalarga Marchador horsesRASGRP1RHNO1TULP3TSPAN9DDX11ITFG2TEAD4SLC6A13NRIP2TEX52FOXM1WASHC1FKBP4FBXW9GNG14DHPSTRIRTNPO2WDR83WDR83OSLRRC6TMEM71KCNQ3CCDC182MSI2FOXO1MRPS31RPP25LENHOCNTFRGALTC9orf24FAM219ADCTN3CCL19DNAI1IL11RASIGMAR1
Genes (38): CCDC182 CCL19 CNTFR DCTN3 DDX11 DHPS DNAAF11 DNAI1 ENHO FAM219A FBXW9 FKBP4 FOXM1 FOXO1 GALT GNG14 IL11RA ITFG2 KCNQ3 MRPS31 MSI2 NRIP2 RASGRP1 RHNO1 RPP25L SIGMAR1 SLC6A13 SPMIP6 TEAD4 TEX52 TMEM71 TNPO2 TRIR TSPAN9 TULP3 WASHC1 WDR83 WDR83OS
